Gene lists read by software from the paper's tables and supplementary files (Rummagene). Names were converted to human gene symbols, whatever the organism studied; row order is not kept.

Genes (5): MAP1LC3B, GAPDH, XBP1, HSPA5, DDIT3
Column: 40104_2025_1274_MOESM1_ESM.docx-1-Target_proteins

Paper: PMC12590615
